Paper: PMC13724725
Source: Rummagene, which extracts columns of genes from supplementary tables. Genes are given as human symbols even where the study used another organism, and not in the table's order.

Column: 41698_2026_1561_MOESM3_ESM.xlsx-Sheet1-Supplementary_Data_2_GC_Mitophagy_genes
Genes (453): RMDN3, HSPA9, NDUFV1, HSPA1L, MTARC2, ACIN1, UBXN1, TUBB2B, IMMT, ATG4A, CSNK2A1, PFAS, CSNK2A2, TARDBP, PIGK, TP53, PAICS, TRIM27, VDAC1, USP8, GABARAPL1, CAND1, TUBB6, PLSCR1, RPS5, AMFR, CNOT4, TOMM40, ATP1B1, FBXL4, TUBB4B, MAP2K1, MAP1LC3B2, ATG7, DNM1L, AKT1, CCT8, APP, PDIA3, ABCE1, FIS1, SHMT2, HUWE1, RPL8, RPS27A, PTEN, SLC25A24, RAB1B, UBC, PRPF8, AAAS, EIF3F, UBXN6, ADSS2, EIF4A2, ATG16L1, BECN1, MRPL37, RPS3, RPL7, PPTC7, FADS2, EPRS1, RNF31, C9orf72, PTRH2, TOMM70, ERLIN2, TBK1, MAP1LC3A, NAA10, RFC3, TSC2, TRIM5, RAB7A, TRAP1, TBC1D15, HNRNPU, LONP1, STX10, EEF2, MYH9, PREB, UQCRC1, MAVS, USP15, USP30, VPS13C, GLS, MAPK1, PGAM5, BCL2L1, LAP3, CTTN, HS2ST1, HSPA4, BAG6, PRKAA1, IDH3A, YWHAE, BLMH, UTP18, HSPA5, PELO, CCT2, COASY, KRT15, MAP1LC3B, STOML2, SF3A1, SNX2, EPB41L3, MDH1, RPL18A, MAP3K7, ABCD3, OPTN, MRI1, JUP, TOMM6, SPTBN1, MAPK8, MARCHF5, DAP3, FAF2, FUS, HNRNPM, PI4K2A, KIF11, SARS1, ATG5, ILK, CALCOCO2, BCL2L13, UQCRC2, CSE1L, GMPPA, TSG101, MAP2K3, FASN, MST1, PHB2, ENO1, AMBRA1, ZC3HAV1, DDX39B, ARFIP2, PGK2, MTX1, RPL21, CTNND1, GABARAPL2, TOM1, CHAF1B, OPA1, PINK1, WDR41, HILPDA, WIPI1, NIPSNAP1, MTX2, MRPS30, NUP93, RPLP0, EIF2S1, PYCR1, CCT4, RPS3A, RETREG1, BCKDK, VIM, BAG5, CCT7, RIMOC1, NUP155, TUBG1, SESN2, VDAC2, PRKDC, TRIM25, ARIH2, WARS1, MAP2K7, DARS2, TOMM7, CERS1, MCM7, DNAJA1, VPS13D, CCZ1B, UBA1, SERPINB6, ACTR1A, CANX, PDIA6, ULK1, UGDH, GDI2, CLINT1, PIP4K2C, MIF, SRP54, IRGM, UBE2A, GDI1, TFRC, OCIAD1, RPL15, FOXO3, ALDOA, OAT, SLC25A5, UBB, MAPK9, SMARCAD1, SLC25A4, RPS9, ATP6V1A, WIPI2, SQSTM1, MAPK14, UMPS, SEC23A, RPL12, SDHA, TMPO, PHGDH, TRIP13, MON1A, UBE2N, TUBA1C, NCAPD2, ATG4C, LMAN1, CHCHD3, MFN2, SPATA18, ATG9A, BNIP3L, MUL1, FDPS, TUBB2A, HIF1A, UCHL1, FBXW7, ACTR2, STT3B, PEDS1-UBE2V1, TSPO, EEF1G, HSPB1, STEAP3, XPO1, SREBF2, STOM, ILF2, PRDX6, MIEF1, FANCC, MTPAP, UBE2L3, GPD2, HTT, CNP, SIRT3, EIF4A3, ARMCX3, RB1CC1, PKM, TUBA1B, CDK11A, ALDH18A1, TBC1D5, GLUD1, PRKN, IDH2, SIAH3, GAPDH, FBXO7, SAMM50, CTPS1, ACSF3, ALB, FXR2, EIF2AK2, LDHA, SCAMP3, PGM1, HSP90AB1, IMPDH2, GPX4, ATM, TIMM23, HSP90B1, BNIP3, RHOT1, RPL18, TOMM5, MTCH2, CSNK2B, PRKAA2, VPS35, YWHAH, NAA16, WDR26, ACSL4, BCL2, EIF2B1, CYP51A1, VWA8, PHB1, BCS1L, HSPA8, SEC24A, STIP1, HSPD1, CTSK, TFEB, BCAS3, HSPA1A, CLEC16A, ATG14, RUVBL1, HDAC6, IDH3B, EMC1, TRAF6, FEN1, ESYT2, TUFM, NFE2L2, NBR1, HK2, BLOC1S1, MRPS2, UBE2V1, ABCB10, PARP1, ARIH1, PARL, GBA1, ANXA5, GABARAP, RPL4, NLRP3, HTRA2, ATAD3B, MCL1, SNCA, TAFAZZIN, RPL9, TOMM22, LRRK2, UBA52, GANAB, VAPA, UBE2D2, FUNDC1, ESYT1, ACTBL2, TDRKH, RPS15A, PFKP, PLEC, IGF2BP3, NAMPT, ACTB, MAP2K2, ATG4D, ACLY, EEF1A1, FKBP8, VCP, PCNA, PRKCI, ATG4B, NPLOC4, CCT3, ROCK2, HNRNPD, EIF4A1, VDAC3, FZD5, GFPT2, TUBB, ATP5F1B, NPEPPS, DELE1, CORO1C, DSP, GSK3A, PHAF1, CISD2, SREBF1, OGT, MON2, YWHAZ, STK4, TOMM20, CHUK, RPS18, RPL28, TUBB4A, MAP1LC3C, PI4KB, CRNKL1, MTOR, TMEM43, MTERF3, PDK1, ATAD3A, RPL11, CFL1, LRBA, STUB1, PEX13, NFKB1, SF3A2, RPS2, ALDH2, RNF41, ATG12, USP35, AHCY, HSP90AA1, ATG13, NOD2, TIMM44, SUCLA2, SRC, STK38, HNRNPH1, RAN, NIPSNAP2, PRKCD, CCDC47, CAT, LRPPRC, CDC37, TIGAR, SEC22B, SIRT1, SPATA33, HK1, PPARGC1A, NAXE, EIF2AK1, MFN1, UBE2D3, USP36, MFF, CISD1, SRSF4

Column: 41698_2026_1561_MOESM3_ESM.xlsx-Sheet1-Unnamed_1
Genes (361): TERT, CTNNB1, RELA, FAM107A, TBP, ABCD1, IGFBP7, ETNK2, GATB, DDX17, CYP11B1, PRRG4, IL2, SMARCA4, DUSP5, POU5F1, GPR183, LMO3, MYOD1, MEN1, GATA3, NCOA1, PER1, CUL1, AHNAK, H6PD, BMAL1, SUFU, MSTN, ABHD2, AKR1C3, NCOR2, RXRA, FGFBP1, ISL1, ASAH1, AKAP13, MAPK3, FKBP4, FBXO32, STAT5B, DDIT4, AKR1C2, KLF9, PBX1, CREM, NF2, KMT5B, SNAI2, ZNF764, HSP90AA1, RET, CYP11A1, RGS13, PPP5C, THBD, P2RX5, SLIT2, CFLAR, BCL2L11, ACKR3, AMIGO2, FLT3, ADAM28, MDM2, B3GNT5, SPI1, PIK3CA, ARMC5, ROBO1, IDS, FOS, NRIP1, MGAM, PRKACB, SMARCC2, NR1I2, CDKN1C, DIDO1, HSD3B2, PMP2, GPR18, TP53, PHB1, NOTCH2, BIRC2, RGS2, FECH, FOSL2, CREB1, PCK2, BHLHE40, IL13RA1, DDX39B, POR, GADD45B, CRH, ANXA1, CAVIN2, JUN, POU2F1, USP48, HSD17B3, MAX, MT-ND3, IL11, GABARAPL1, MRAP, CRY1, AQP1, MAPK9, CYP1B1, TXNIP, SEC14L1, STAR, SELENOM, NFKB2, ASS1, ANGPTL4, PRKAR1A, FGD4, ZNRF3, PTPN11, CXCL8, DEFA1, STAT5A, IRF1, CRHR1, NR3C1, NR4A3, BRAF, MFGE8, REST, SMARCC1, ZFP36, EPB41L4B, CASP9, DUSP4, GLIPR1, CDKN2A, CLOCK, EIF4E, ATP5F1A, BAX, P2RY10, GRK5, MFN1, PTPRC, SUMO2, TGFBR3, CDKN2B, MMP1, AKR1C1, PLK2, SPRY1, TBX21, SRD5A2, STOM, CDK5, AREG, ALOX5AP, ALAS2, SLC19A2, MAPK14, EDN2, TNS4, IL1R2, SERTAD2, TBX19, HSD11B1, GJB2, SSTR2, PTGES3, JAK2, MC2R, KRT17, METTL21C, NR1I3, IL4, LY96, IGF1R, CYB5A, KTN1, ZNF331, TFAP4, GAL, KCNQ1, SMAD3, AFP, ETS2, CH25H, CRYBG1, ZNF571, PRL, G0S2, BIRC3, ARL5B, CDK5R1, MAPK8, POMC, STAT1, BAP1, SPINK13, CDKN1A, TSC22D3, GLUL, AKT1, CA1, KRT14, PCSK1, KCNJ11, CSN2, SEL1L3, SSTR3, SMARCD1, SMARCE1, MAPK1, RPS6KB1, PTGS2, SLC26A2, ADGRF4, POU1F1, TACC1, TRAF7, UGT1A1, ABCA1, DEFA4, SWAP70, SSTR4, TNFAIP3, HDAC1, GATC, STC1, NR0B1, EDN1, CYTIP, HSD3B1, CPEB4, USP8, PRKACG, SELE, GPR65, YWHAH, MAPK10, PDGFB, NFKB1, ANKRD1, AIRE, SMARCB1, NR4A1, SERPINA6, CDC42EP3, AKR1D1, ZFP36L2, TXNRD2, ICAM1, SGK1, EGR1, QRSL1, CCL20, PELI1, SRGN, AXIN2, PRKACA, SLC7A5, GTPBP1, IQSEC1, NFATC1, NNT, FGG, GHRL, GSK3A, PDE8B, HTR1A, ZNF165, PCK1, FKBP5, CGA, USP36, CDKN1B, NR4A2, CBX2, CRY2, SSTR5, PRMT2IP, IL13, SERPINB9, GALR1, LTF, IL6, CREBBP, CCL2, EZR, GSK3B, SMYD3, HSD11B2, VNN2, NCOA2, AAAS, CYP19A1, MAP3K8, SMO, AKR1C4, ITGAM, SRD5A1, LY86, PPP1R14C, SCNN1A, CHPT1, CEBPB, CD55, MNDA, ZFP36L1, HDAC2, CDKN2C, VIPR1, KRT5, MAPK11, S100A8, KLHL2, ITPR3, EP300, GNAS, DNER, NAV3, GLI3, SERPINF1, LYZ, HNRNPU, ANKRD11, TSPO, CSTA, IFNGR1, BGLAP, CYP21A2, IFNG, CDH23, CYP11B2, DNAJC15, IL5, CAD, PDE11A, ENC1, GPR153, NPAS4, UBE2L3, TSG101, HMGCS2, ATRX, MS4A1, CYP17A1, LRRC8A, PDE4B, CYP3A4, SFN, CBR1, ZIC2, SLIT3, CSF2, TCF25, S100P

Column: 41698_2026_1561_MOESM4_ESM.xlsx-Sheet_1-Supplementary_Data_3_DEGs_BothHigh_vs_BothLow
Genes (322): PI15, SAA1, MATCAP1, CLDN18, DUOX2, AVPI1, MAMDC4, ODAD1, SCTR, RSRP1, PKP2, DNAAF1, ACCS, DKK1, LAMC2, STUM, PROCA1, ITGA6, PI3, PCSK1N, MUC5B, XDH, SLC4A5, KIFC2, SERPINE1, ECHDC2, PDE3A, DOCK3, ZNF334, KCNAB3, PPP2R2C, PHACTR3, HGD, STC1, CLTRN, F13A1, CENPT, SLC26A4, PALM3, TRIM46, PTHLH, TTLL3, NRBP2, RUFY4, HOXB3, SCG2, SLC16A6, IL20RB, APLP1, GSTM2, CPS1, KIF12, C5AR2, PABPC1L, REC8, ZMAT1, SLC60A1, SPAG8, FOSL1, CTSL, CYP24A1, FGG, VWA5B2, PLA2G6, MEGF11, ZNF90, GABBR1, ABCC2, MYO15B, LRRC36, DNHD1, ASXL3, H2BC8, PDE4D, MST1, KLF4, IL1RN, ANKDD1B, GFRA3, KRT17, PLIN5, PLCH2, SLCO4A1, ATP13A4, MTMR7, VNN1, SLC1A7, CALB2, CCDC17, NPY1R, PLEKHG4B, BAMBI, CTSE, CSAD, GOLGA8B, TESC, SOX2, F3, DCST2, OPN3, TSPOAP1, CCDC14, FOSB, CDA, MYCBPAP, SHISA3, SRCIN1, TMEM130, ABCA13, NUP210L, RHPN1, LAMA3, TPPP3, LOX, CLDN2, NR4A3, AVIL, CFAP70, PLEKHH2, ANGPTL4, COL9A2, PLAUR, LYZ, FCGR3B, TTC6, JMJD7-PLA2G4B, SCART1, DLEC1, MYEOV, OPRD1, PTPRR, SLC25A29, FAM229A, ATG16L2, SCGB3A1, YJEFN3, CCNL2, FLNC, STAR, AHNAK2, ANO9, THBS4, CACNA1F, CYP2E1, BIRC3, SLC16A14, RNF207, ZNF682, AMY2B, PRRT2, GABRE, LCN12, CA12, CCDC154, NOXA1, CD209, ITGB1, DDX39B, CXCL8, AKAP12, LRRC75B, CEMIP, SRGN, ZNF117, RUNDC3A, S100A2, CCDC78, ANKS3, DNER, ZDHHC11, WSB1, FKBP5, CD109, C11orf16, HSF4, ODAD3, DNAH12, C2orf92, SPTBN5, COL27A1, GOLGA8A, CCDC40, SLC16A11, CFAP45, NEIL1, KANTR, COL11A2, CENATAC, GPC3, OGT, C21orf58, CCDC187, MMP12, TNFRSF25, IRF9, CXCL5, CES4A, SLC25A27, KRTCAP2, DDIT4, PGC, CDK5RAP3, ZMYND10, ICAM5, GCNT3, PGGHG, TEKT2, TACC2, TDRD10, NAMPT, HLF, SCNN1D, PLCD3, HAL, COL28A1, KYNU, TNS4, LYPD3, LOXL2, WDR97, ENGASE, GSDMB, THBD, MRNIP, SLC4A8, SLC7A11, CYS1, ZNF692, SACK1A, COL4A3, SEC31B, TFPI2, CFAP43, MYH7B, RSKR, ZDHHC11B, GRAMD1B, GREM1, CACNB1, SERPIND1, RSPO3, PLA2G2A, CD300E, MMP1, CIROZ, CFAP44, BMAL2, HMGA1, SDCBP2, B3GAT1, SLC9A5, DHRS2, PDE10A, RGL3, WBP1, TENM1, ARHGAP33, FGA, FZD10, FAM193B, ENTREP1, TSPAN8, BNIPL, NPEPL1, IRS2, IQCN, CAPN3, DUSP5, CDKL2, TF, CAMK2B, CD163, WDR27, DNALI1, LCAT, LTB4R, SLC2A1, RIMKLA, MT2A, SLC16A1, PABPN1, FER1L5, CAPN8, TMEM63C, CAPN12, SOD2, SLC2A3, RGS2, PPFIA4, ZNF385B, ACKR3, PPP1R3E, BPIFA1, ADAMTS13, CES3, LGR5, NR4A2, RHOV, DOC2A, GJB3, MSANTD2, LMNTD2, MSH5, ADGRE2, TRIM29, GABRP, CAPS, GAD1, LENG8, GPC6, CCL13, UBXN11, BCAS1, WDR86, S100P, MAPK8IP3, DUSP4, MAPK15, GIPR, IGSF9B, CFAP157, CACNA1A

Column: 41698_2026_1561_MOESM5_ESM.xlsx-Sheet1-Supplementary_Data_4_Core_127_genes
Genes (126): PKP2, B3GAT1, TNS4, CAPS, CAPN3, DDIT4, GPC3, CPS1, PGC, PPFIA4, KYNU, MEGF11, CCDC17, NR4A3, DNAH12, SLC26A4, PPP2R2C, VNN1, GCNT3, SLC1A7, ATP13A4, CLDN2, MUC5B, HMGA1, MTMR7, ODAD1, SAA1, FCGR3B, DKK1, LYPD3, ENTREP1, PTHLH, ICAM5, IL20RB, GREM1, SLC16A14, PABPC1L, TPPP3, PCSK1N, DUSP4, THBS4, COL4A3, SLC16A11, TF, SLC7A11, CCDC78, PI15, LAMC2, APLP1, DNAAF1, DLEC1, CCL13, TFPI2, MMP1, GJB3, TEKT2, LOXL2, ZNF385B, CTSE, XDH, HLF, ODAD3, TNFRSF25, FOSB, AHNAK2, CA12, SDCBP2, CFAP43, GABRP, TMEM63C, RHPN1, BCAS1, TDRD10, CDA, CFAP157, HAL, BMAL2, THBD, S100A2, LGR5, RHOV, TSPAN8, KLF4, MYEOV, MMP12, SLC60A1, CYP24A1, CAMK2B, CEMIP, S100P, CYS1, PLEKHG4B, ANGPTL4, HGD, ZMYND10, GAD1, GRAMD1B, WDR86, H2BC8, DUOX2, FGG, FZD10, TESC, SHISA3, SPAG8, SACK1A, GPC6, CCDC187, ZDHHC11B, BPIFA1, KIFC2, CFAP45, COL9A2, KRT17, PLEKHH2, ABCC2, RIMKLA, PLA2G2A, PDE10A, LOX, CLDN18, LRRC36, IQCN, FGA, SLC2A1, C11orf16

Column: 41698_2026_1561_MOESM7_ESM.xlsx-Sheet1-Supplementary_Data_6_17_gene_signature_coeff
Genes (17): TPPP3, PTHLH, B3GAT1, PLEKHH2, LRRC36, PKP2, HMGA1, CFAP45, MEGF11, ZNF385B, ODAD1, LYPD3, FOSB, CAPN3, HLF, COL4A3, SLC2A1

Column: 41698_2026_1561_MOESM8_ESM.xlsx-pubilc_signatures-Unnamed_4
Genes (592): COL1A1, FBN2, PKP2, CAV2, SOAT2, PPIA, EPOR, NCBP2, CPS1, MTF1, CTSG, ADAMTS15, CDKN3, CCNB1, ID1, LAD1, LOXL2, IGF2BP1, RFXAP, NLRP3, TUBB6, EPCAM, TRIM7, PHLDA2, PCDH7, BCAN, ACAN, SULT2B1, FADD, MTMR10, SIRT2, ALK, OLR1, ALOX12B, PEBP1, GJB3, ITGB4, DNAI2, GRIA1, MCOLN2, PRSS3, PABPC1, SPOCK1, SLC34A2, IL1A, PLCB3, COA6, FUT4, ADRB2, METTL3, INHA, COL4A6, GNPNAT1, COQ8A, MRPL44, TSPAN14, DDIT4, TYMS, RHOV, KHDRBS2, SLC7A11, HLA-DQA1, TFDP1, ENPP1, TRIM2, DNER, SMAD9, ARIH2, YY1AP1, LRIG1, PTPRH, ITGAL, ADA, HGF, BCAM, GDF15, MED6, KRT18, SP110, NLRP1, GDF10, MRPL3, NMUR1, NDUFS2, TP53INP2, RIMS2, ESYT3, DAPK2, S100A12, AFAP1L2, CP, MYBL2, FURIN, IL20RB, GPI, NHLRC2, KRT8, ACAT2, COL4A3, ACSL3, MT1A, SET, IL1B, CA9, GSTA1, HHIPL2, RELA, C6orf62, UBE2S, SLC16A3, PLOD2, ANLN, ASPM, ANOS1, ZNF506, OAS3, SLC39A11, AVEN, SLC16A13, NCOA4, NSDHL, UBE4B, PSAT1, TUBA4A, TLE1, TLR7, PTPRC, GSTM2, PSAP, ATG5, TMT1A, HCLS1, POSTN, NUSAP1, JAG1, HERPUD1, PDHB, HSPD1, RACGAP1, LATS2, MOGAT2, IGFBP3, CANT1, TNS4, GPX3, FOXM1, NMI, CENPK, PIM2, TOB1, PGM5, P2RX1, SPP1, TNFRSF1A, KLRB1, SNX30, SCN7A, LAMP3, DDB1, YARS2, PIK3R5, EIF2S1, SMAD3, RGS13, LIPT1, PIK3CD, DCBLD2, UBE2V2, KIF23, ISCU, BMAL2, CLEC10A, MEOX2, SLC16A1, ALOX5AP, CD69, MAPK13, GJB2, YWHAG, PRKCD, GLS2, PLIN5, HLF, EXO1, TIMP1, MXD1, ENO1, TTK, CYP27C1, IGF2BP3, STAT1, ENTPD2, PLK3, DUSP1, P2RX7, RRM2B, ITGA5, TMEM100, SASH3, PHKG2, TPI1, ITGA6, RGS20, ITGA8, SLC26A11, IL7R, CCND3, ECM1, NCR3, ABAT, TFRC, GFRA3, TRIM25, MGP, PARP1, PTK2B, PYCARD, TCN1, PKM, PLCG2, HK2, CAVIN2, CX3CL1, SLC1A5, KIF4A, FSIP2, ETHE1, MLLT6, MMP14, AGL, ATP5MC3, TICAM2, AP2M1, DEPDC1B, BTK, PLCG1, KRT16, BIRC3, DLST, BIRC5, ALDH2, GFM1, ADAMTS8, THRA, TNFRSF11A, OLFM1, CCT2, WDR4, KLF4, HLX, EMC6, SLC3A2, CDKN1A, PLIN3, SLC15A2, NPAS2, HNRNPC, UPK3B, POLA2, SERPINB5, CAMK1D, ALDOA, RFC5, CAT, STIL, PIK3CG, SLC7A5, SYAP1, MYOZ1, FHL2, SEC14L4, NLRP7, ADM, CCT6A, SHC1, PKHD1L1, ALOX15, KIF14, PANX1, RPF2, LIFR, BIK, KCNF1, HTATIP2, TSPAN12, DLD, IL22RA1, NCKAP1, SLIT3, CD74, PCSK9, ITGB1, CD40LG, KIF15, DEPDC7, MST1, SLC46A3, DKK1, GNAI3, PPFIBP1, ERCC8, CLEC2D, FEN1, CIITA, CHMP2A, PGK1, CAV1, SNX7, DCUN1D5, COL11A1, RPL14, GLS, EMC2, PLK2, GTF2H4, SLC2A1, PLK1, CYP4B1, ABHD6, NLRC4, TNFRSF13B, IL6, EIF3B, SHC3, RARRES2, FBP1, DCN, FLT3, NOX1, GPX2, CDH17, STK32A, YWHAE, CD36, PSMD2, ATP8B3, VDAC1, GAPDH, CKAP4, DNAJB4, H2AX, ANGPTL4, SSRP1, PLEK2, IL10RA, PLEKHG1, DHDH, ATF4, CYCS, ACAP3, BCL2L10, PRKDC, NUPR1, PDHA1, NLRP5, LYPD3, HDC, SMUG1, RRM2, BMAL1, CX3CR1, ZNF671, PTTG1, CHAC1, AGPS, NFS1, CASP1, ADGRF4, SOX9, MAP3K3, HLA-DRA, CXCR6, PDGFB, TSPAN11, SLCO1B3, NDC80, HVCN1, PTPRO, IGFBP1, MELTF, IKZF3, FSCN1, GPX4, EREG, PLTP, DLAT, TLR3, ADH6, INPP5J, CAPG, LDHA, DNAH12, TENM3, UPK1A, SFTPB, ACSM5, EEF1A1, TPSB2, TSPAN7, CHRDL1, FKBP4, TFAM, PLA2G3, FGF5, NCKAP5, CISD1, PSTPIP1, SLC25A34, PRKACA, AKT2, HTR1B, CR2, FANCD2, BTG2, KIF2C, TRIM6, CHMP6, HNF4A, NBN, TRIM58, BARX1, TESC, TRIM28, VDAC2, FGF2, EFNA3, KIF20A, PDX1, CLEC7A, DRAM1, TXNRD1, NELL2, ZKSCAN4, TFAP2A, ADAM12, LINGO2, S100A16, CRTAC1, PSMC4, CLTB, IRF8, RGS2, IRS1, CYP27A1, ZAP70, UPK1B, CBX7, DHDDS, KRT6A, FLNC, CD47, HMGA2, PGD, VIPR1, EFNB2, C1QL1, CD68, BAK1, AREG, CD70, FOSL1, YWHAZ, CYP24A1, SNRPA, CD302, ZBBX, CTSH, CXCR4, SERPINA1, DBT, RNF144B, IL5RA, FGFR3, MCM2, CXCL13, VEGFD, PMEPA1, CCR2, PLCD3, TUBB3, PFKP, CXCL5, FERMT1, TOMM40, DPYSL2, TMEM163, CLEC3B, INSL4, CHEK2, FA2H, AGER, ATP8A2, LPIN1, DMAP1, CENPE, ID2, NME4, IDH1, PRC1, DARS2, SCO1, MYO1E, BMP5, STAP1, CDO1, HMGB1, GYS1, CCNA2, ZNF682, MS4A1, CDK5R1, MYLIP, TNFSF11, GZMK, CASP9, DSG2, ARRB1, NDRG2, RAET1L, CD79B, PRDX6, MSX1, TSLP, GALNT2, ENTREP1, MKI67, HMMR, SACK1A, NOD1, LGR5, ERO1A, KRAS, FOXC1, MEP1A, IL33, MTDH, APOC3, FGR, RRAS, SH3BP5, CABLES1, DOCK4, TEAD4, BEX4, SGO1, CCNB2, CLIC6, NME1, MFSD6L, PLAUR, FBP2, EPHX1, RERG, SELENBP1, UCN2, KCNJ15, PTGES, LY6K, EIF3E, FGA, COX14, STXBP1, MAOB, PPP3CA, DLGAP5, RNF180, GPC3, DUOX1, SPRR1B, CCL20, ABCC2, SFTPC, FBXO9, MYO6, NT5E, S100P, STX3, PYGB, PRKCB, PSMD14, ELOVL7, TLR4, CDC25C, G0S2, HJURP, CDCA8, FLT1, IL11, SERPIND1, ECT2, ABCC8, PRMT1

Column: 41698_2026_1561_MOESM9_ESM.xlsx-MIRNA-Unnamed_2
Genes (68): MAX, B3GAT1, SREBF2, NRF1, EGR1, CREB1, STAT1, LYPD3, E2F6, TP53, E2F1, SPIB, SREBF1, SLC2A1, ESR1, GATA2, PTHLH, HNF4A, MEF2A, FOXA1, ELK1, POU2F2, JUN, COL4A3, NFYA, TFAP2C, CEBPB, NFIC, ODAD1, SRF, FOSB, GATA3, PKP2, ZNF354C, CAPN3, ZNF385B, RELA, PPARG, TFAP2A, ESRRB, MEGF11, SP1, RUNX2, TPPP3, YY1, SOX17, USF2, SOX5, HINFP, ELK4, LRRC36, PLEKHH2, JUND, HLF, HOXA5, USF1, CFAP45, NR2F1, KLF5, FOXL1, SOX10, NFKB1, FOXC1, NR3C1, ARNT, HMGA1, STAT3, BRCA1

Column: 41698_2026_1561_MOESM10_ESM.xlsx-Table_S11_ImmuneCheckpoint_pval-Supplementary_Data_9_ImmuneCheckpoint_pvalue_FDR; 41698_2026_1561_MOESM11_ESM.xlsx-Table_S12_HMGA1_Checkpoint_Adju-Supplementary_Data_10_HMGA1_Checkpoint_Adjusted_limma_PC
Genes (59): TNFSF4, HAVCR2, TNFRSF9, HLA-DQA1, CD160, HLA-DPA1, TDO2, PVR, CTLA4, LGALS9, HLA-F, TNFSF9, CD209, BTN2A1, HLA-B, CD274, CEACAM1, BTLA, HLA-DQB1, HLA-DRB1, HLA-C, HLA-DRA, CD96, CD40LG, CD276, CD27, CD28, PDCD1, TNFRSF14, CD226, HLA-G, TNFRSF4, CD47, CD80, IDO1, BTN3A1, CD86, TNFRSF18, LAG3, HLA-DMB, TIGIT, HLA-DRB5, TNFSF14, CD40, SIRPA, CD70, PDCD1LG2, ICOS, BTN2A2, HLA-E, HLA-DMA, HLA-DPB1, TNFSF18, ICOSLG, HLA-DOA, HLA-DOB, HLA-A, VTCN1, BTNL9
